Source: Rummagene, which extracts columns of genes from supplementary tables. Genes are given as human symbols even where the study used another organism, and not in the table's order.

Genes (35): APC, ARID1A, ATM, BRAF, BRCA2, CDKN2A, CREBBP, CTNNB1, EGFR, ERBB2, ERBB4, FBXW7, FGFR3, GNAS, JAK3, KIT, KRAS, LRP1B, MET, MPL, NF1, NOTCH1, NOTCH3, NRAS, PIK3CA, PIK3R1, PTEN, RB1, RET, RNF43, SMAD4, SOX9, STK11, TCF7L2, TP53
Column: v1.xml-Table_2-All_Tumors

Paper: PMC11856746
